Paper: PMC10224926 (part 1 of 2)
Source: Rummagene, which extracts columns of genes from supplementary tables. Genes are given as human symbols even where the study used another organism, and not in the table's order.

Column: 41467_2023_38886_MOESM4_ESM.xlsx-Meta-program_gene_weights-Gene
Caption: meta-program, we assessed the expression of their top-weighted genes (Fig. 3a-right panel, Supplementary Table **2**)  Supplementary Data 2
Genes (1907): A2M, A4GALT, ABAT, ABCA1, ABCA6, ABCC9, ABHD12B, ABI3BP, ABLIM3, ACAN, ACHE, ACTA1, ACTC1, ACTG2, ACTN1, ACTN2, ADAM12, ADAMTS1, ADAMTS15, ADAMTS2, ADAMTS4, ADAMTS5, ADAMTS9, ADAMTSL1, ADAMTSL2, ADAMTSL3, ADCY1, ADGRB1, ADGRG2, ADM, AEBP1, AFAP1L1, AGL, AGMO, AGRN, AGT, AGTR1, AHNAK, AHNAK2, AHR, AKAP12, AKAP6, AKR1C1, AKR1C2, AKR1C3, ALCAM, ALDH1A1, ALDH1A2, ALDH1A3, ALKAL2, ALPK2, ALX4, AMOT, AMOTL1, AMOTL2, AMPH, ANGPT1, ANGPTL1, ANGPTL2, ANK1, ANK3, ANKH, ANKRD12, ANKRD18B, ANKRD44, ANLN, ANO1, ANOS1, ANP32E, ANXA1, ANXA2, APCDD1, APLN, APLNR, APLP1, APOBEC2, APOD, APOE, APOL2, APOL6, AQP3, ARC, ARFGEF3, ARG2, ARHGAP11A, ARHGAP23, ARHGAP28, ARHGDIB, ARK2C, ARL4C, ARL5B, ARPP21, ASB5, ASF1B, ASIC2, ASNS, ASPM, ASPN, ASS1, ATAD2, ATF3, ATF5, ATOH8, ATP1A2, ATP1B1, ATP1B2, ATP1B3, ATP2A1, ATP2B1, ATP6V0D1, ATP8B1, AURKA, AURKB, AVPR1A, AXL, B2M, B3GALT1, B3GALT2, B3GAT2, B3GNT2, B4GALNT3, BACE2, BAMBI, BARX2, BAZ1A, BCAT1, BCHE, BCL11A, BCL11B, BCL2L1, BDNF, BEST3, BGN, BHLHE40, BICDL1, BIN1, BIRC5, BLM, BLOC1S2, BMP2, BMP3, BMP4, BMP5, BMP7, BNIP3, BOK, BRCA2, BRIP1, BST2, BTBD3, BTG2, BTG3, BUB1, BUB1B, BUB3, C11orf96, C14orf132, C1GALT1, C1QL1, C1QTNF1, C1QTNF5, C1R, C1S, C1orf105, C1orf198, C1orf35, C21orf58, C3orf80, C4A, C4B, CA10, CA11, CA12, CA2, CA3, CA9, CACNA1C, CACNA1G, CACNA1S, CACNA2D1, CACNA2D3, CADM1, CADM2, CADPS, CALCRL, CALM1, CAMK1D, CAMK2B, CAMK2D, CAMK2N1, CAP2, CAPN2, CAPN6, CARNS1, CARS2, CASQ2, CASS4, CASZ1, CAV1, CAV2, CAV3, CAVIN1, CAVIN3, CAVIN4, CBS, CCBE1, CCDC141, CCDC171, CCDC3, CCDC54, CCDC80, CCL11, CCL2, CCN1, CCN2, CCN3, CCN4, CCNA1, CCNA2, CCNB1, CCNB2, CCND1, CCND2, CCND3, CCNF, CCNG1, CCNG2, CCP110, CCT2, CD200, CD24, CD34, CD36, CD44, CD74, CD79A, CD82, CD9, CDC20, CDC25A, CDC25B, CDC25C, CDC42EP1, CDC42EP3, CDC42EP4, CDC45, CDC6, CDC7, CDCA2, CDCA3, CDCA4, CDCA5, CDCA7, CDCA8, CDH11, CDH13, CDH15, CDH2, CDH4, CDK1, CDK14, CDK2AP2, CDK6, CDKL5, CDKN1A, CDKN1C, CDKN2A, CDKN2B, CDKN2C, CDKN2D, CDKN3, CDR2, CDT1, CEBPD, CELF2, CELF4, CEMIP, CENPA, CENPE, CENPF, CENPK, CENPM, CENPU, CEP126, CEP152, CEP19, CEP55, CEP70, CEP78, CFAP210, CFH, CFL1, CFL2, CGRRF1, CH25H, CHAC1, CHAF1A, CHD7, CHEK1, CHN1, CHODL, CHRM3, CHRNA1, CHRNB1, CHRND, CHST11, CHST2, CHST8, CILP, CIMAP1C, CIP2A, CIT, CITED4, CKAP2, CKAP2L, CKAP5, CKB, CKM, CKS1B, CKS2, CLCN5, CLIC2, CLMN, CLMP, CLSPN, CLSTN2, CLU, CMC2, CMKLR1, CMYA5, CNDP1, CNNM1, CNTN3, CNTNAP2, CNTNAP3, CNTNAP3B, CNTRL, COBL, COCH, COL11A1, COL11A2, COL12A1, COL13A1, COL14A1, COL15A1, COL16A1, COL1A1, COL1A2, COL21A1, COL22A1, COL25A1, COL26A1, COL27A1, COL28A1, COL2A1, COL3A1, COL4A1, COL4A2, COL4A3, COL5A2, COL5A3, COL6A1, COL6A2, COL6A3, COL8A1, COL8A2, COL9A1, COL9A2, COL9A3, COLEC12, COMP, COPS8, COQ2, COX6A2, COXFA4L2, CPE, CPED1, CPM, CPNE2, CPNE8, CPSF6, CRABP1, CRABP2, CRACR2B, CREB3L1, CREB5, CREG1, CRELD2, CRIP2, CRISPLD1, CRISPLD2, CRLF1, CRYAB, CRYBG3, CRYZ, CSF1, CSGALNACT1, CSRNP1, CSRP1, CSRP2, CTDSPL, CTHRC1, CTSB, CTSC, CTSK, CTSL, CTXN1, CUX1, CXCL1, CXCL12, CXCL14, CXCR4, CXXC5, CYB561A3, CYB5D2, CYB5R1, CYB5R2, CYCS, CYFIP2, CYP1B1, CYP26A1, CYP26B1, CYP46A1, CYP7B1, CYRIA, CYTL1, DAAM1, DACT2, DBF4, DBI, DCAF12L2, DCHS2, DCLK1, DCN, DCX, DDAH1, DDIT3, DDX39A, DDX60, DEK, DEPDC1, DEPDC1B, DEPTOR, DES, DGKB, DHCR24, DHFR, DHRS3, DIAPH3, DIO3, DIRAS3, DIXDC1, DKK2, DKK3, DLC1, DLG2, DLGAP5, DLK1, DLL1, DNAJB1, DNAJB11, DNAJB9, DOC2B, DOCK10, DOK6, DOK7, DPP4, DPP6, DPY19L1, DPYSL3, DPYSL5, DRAXIN, DRC11, DSC2, DSG2, DTL, DTX4, DUSP1, DUSP2, DUSP4, DUSP5, DUSP6, DUSP7, DUT, DYNC1I1, DYNLT2, DYSF, E2F1, E2F2, E2F3, E2F7, E2F8, EBF1, EBF2, ECEL1, ECM1, ECT2, EDIL3, EDN3, EDNRA, EEF1B2, EEF1G, EFEMP1, EFHD1, EFHD2, EFNA5, EFNB2, EGFL6, EGFR, EGLN3, EGR1, EGR2, EGR3, EHD4, EIF2AK2, EIF4EBP1, ELF4, ELFN1, ELL2, ELMO3, ELN, EMB, EMILIN2, EML6, EMP1, EMP2, ENC1, ENDOD1, ENO1, ENO2, ENO3, ENOX2, ENPP1, ENPP2, ENPP6, EPAS1, EPHA3, EPHA4, EPHA7, EPHB6, EPHX1, EPHX2, EPS8, EPSTI1, ERBB3, ERO1A, ERRFI1, ESCO2, ESPL1, ETV1, ETV4, EVA1A, EXO1, EXOSC2, EYA2, F13A1, F2R, F2RL2, FABP4, FABP5, FADS1, FAIM2, FAM107A, FAM110A, FAM111A, FAM111B, FAM124A, FAM149A, FAM162A, FAM171B, FAM20A, FAM20C, FAM43A, FAM78B, FANCA, FANCI, FAS, FAT3, FAT4, FBLIM1, FBLN2, FBLN5, FBLN7, FBN1, FBN2, FBXL22, FBXL7, FBXO22, FBXO32, FBXO33, FBXO43, FBXO5, FBXW7, FEN1, FEV, FGD4, FGD6, FGF10, FGF14, FGF18, FGF2, FGF7, FGF9, FGFBP2, FGFR4, FGGY, FHL2, FIBIN, FIGNL1, FILIP1, FILIP1L, FITM1, FJX1, FKBP14, FKBP4, FKBP9, FLNC, FLT1, FLVCR2, FMOD, FN1, FNDC1, FNDC4, FNDC5, FOLR1, FOS, FOSB, FOXC2, FOXO1, FRAS1, FREM1, FREM2, FRMD3, FRMD4A, FRS2, FRZB, FSD1L, FST, FSTL5, FTL, FZD1, FZD4, FZD8, FZR1, G0S2, GABRA5, GABRB2, GABRR1, GAD1, GADD45A, GADD45B, GADD45G, GALNT15, GAP43, GAPDH, GAREM1, GAS2, GAS2L3, GAS6, GAS7, GASK1B, GATM, GBE1, GBP4, GCG, GCLM, GDAP1, GDF15, GDNF, GEM, GFOD1, GFPT2, GFRA1, GFRA2, GGH, GGT5, GINS1, GINS2, GLIPR2, GLO1, GLRX5, GLUL, GMPR, GNAI1, GNAO1, GNB3, GNG2, GOLGA8A, GOLGA8B, GPC1, GPC3, GPC4, GPC6, GPCPD1, GPI, GPNMB, GPR12, GPR153, GPR155, GPR3, GPRIN3, GRAMD1B, GREM1, GREM2, GRM8, GSN, GTSE1, GUCY1A1, GUCY1A2, GUCY1B1, GYG1, GYS1, H1-0, H1-1, H1-3, H2AC6, H2AX, H2AZ1, H2AZ2, H4C14, H4C3, HAS2, HBEGF, HBG2, HDAC9, HDGF, HECA, HEG1, HELLS, HERC5, HERC6, HERPUD1, HES1, HES6, HEY1, HEY2, HEYL, HHAT, HHIP, HIC1, HIF3A, HIVEP2, HIVEP3, HJURP, HJV, HK1, HLA-B, HLA-C, HLA-DRB1, HLA-E, HLF, HLX, HMCN1, HMGA1, HMGA2, HMGB1, HMGB2, HMGB3, HMGCS1, HMGN2, HMGN5, HMMR, HOMER1, HOPX, HOXA11, HOXA13, HPCAL1, HRC, HRK, HS3ST1, HS3ST3B1, HS6ST2, HSD17B13, HSP90AA1, HSP90B1, HSPA12A, HSPA1A, HSPA1B, HSPA5, HSPA6, HSPA8, HSPB1, HSPB2, HSPB3, HSPB8, HSPH1, HTRA1, HTRA3, HUNK, ICOSLG, ID1, ID2, ID3, ID4, IDH2, IDI1, IER2, IER5, IFI16, IFI27, IFI44, IFI44L, IFI6, IFIT1, IFIT2, IFIT3, IFITM10, IFITM2, IFITM3, IFT57, IGF1, IGFBP2, IGFBP3, IGFBP4, IGFBP5, IGFBP6, IGFBP7, IGFN1, IKBIP, IKZF1, IL11RA, IL17B, IL17RB, IL1R1, IL27RA, IL32, IL33, IL7R, IMPA2, INA, ING2, INHBA, INHBB, INHBE, INKA2, INPP1, INPPL1, INSIG1, INTS6, IQCJ-SCHIP1, IQGAP2, IQGAP3, IRF1, IRS2, ISG15, ISLR, ISM1, ISYNA1, ITGA1, ITGA10, ITGA11, ITGA6, ITGA8, ITGB6, ITGB8, ITIH4, ITIH5, ITM2A, ITM2B, ITM2C, ITPK1, ITPR2, JAG1, JAM2, JAM3, JMY, JPH1, JUN, JUNB, JUP, KALRN, KANK4, KATNB1, KAZALD1, KBTBD11, KCNB1, KCND3, KCNE4, KCNE5, KCNH2, KCNIP2, KCNJ3, KCNK2, KCNMA1, KCNN3, KCNQ5, KCTD12, KDELR3, KDM3A, KDR, KERA, KHDRBS3, KIAA0040, KIAA1210, KIAA1549, KIAA1755, KIF11, KIF14, KIF15, KIF18A, KIF18B, KIF1A, KIF20A, KIF20B, KIF23, KIF26B, KIF2C, KIF3C, KIF4A, KIT, KITLG, KLF4, KLF5, KLF6, KLF7, KLHL30, KMT5A, KNL1, KNSTRN, KNTC1, KPNA2, KREMEN1, KRT17, KRT18, KRT40, L1CAM, LAMA1, LAMA2, LAMA4, LAMA5, LAMB1, LAMC1, LAMP5, LARP6, LAYN, LBH, LBR, LDB2, LDB3, LDHA, LDLR, LDOC1, LEF1, LEFTY1, LEFTY2, LFNG, LGALS1, LGALS3, LGALS3BP, LGI2, LGR5, LHFPL6, LIFR, LIMA1, LIMCH1, LIMK2, LIMS1, LIMS2, LIN28B, LINGO1, LINS1, LIPG, LMF1, LMNA, LMNB1, LMNB2, LMO2, LMO4, LMO7, LMOD3, LOX, LOXL1, LOXL2, LOXL3, LPAR4, LPCAT2, LRATD1, LRATD2, LRFN5, LRP1, LRRC17, LRRC32, LRRFIP1, LRRIQ1, LRRN1, LRRN3, LRRN4CL, LRRTM3, LRTM1, LSAMP, LTBP1, LTBP2, LUM, LURAP1L, LYPD1, LZTS1, LZTS3, MACF1, MAD2L1, MAF, MAFB, MAGEA10, MAGEL2, MAMDC2, MAMLD1, MAN1C1, MANF, MAP1A, MAP1B, MAP2, MAP2K6, MAP3K7CL, MAP6, MAPK15, MARCKSL1, MAST4, MATN2, MCAM, MCF2L, MCL1, MCM10, MCM2, MCM3, MCM4, MCM5, MCM6, MCM7, MCM8, MCOLN3, MDK, MDM2, MEDAG, MEF2C, MEGF10, MELK, MEOX1, MEOX2, MEST, METRNL, MFAP4, MFAP5, MGLL, MGP, MICAL2, MID1, MID1IP1, MIMS2, MIS18BP1, MITF, MKI67, MKX, MME, MMP11, MMP14, MMP16, MMP2, MOXD1, MRLN, MROH8, MRPS34, MSC, MSRB3, MSTN, MSX1, MT1E, MT1X, MT2A, MTHFD1, MTHFD2, MTSS1, MTSS2, MTURN, MTUS1, MX1, MXD3, MXRA5, MYADM, MYBL2, MYBPC1, MYBPC2, MYBPH, MYCN, MYF5, MYF6, MYH11, MYH3, MYH7B, MYH8, MYH9, MYL1, MYL11, MYL4, MYL6B, MYL9, MYLIP, MYLK, MYLK4, MYMK, MYMX, MYO15A, MYO16, MYO1C, MYO6, MYOD1, MYOG, MYOM1, MYOM3, MYORG, MYOT, MYOZ2, MYPN, MYRFL, MZT1, NANOS1, NARS1, NAV2, NAV3, NBEA, NBL1, NCALD, NCAPD2, NCAPG, NCAPG2, NCAPH, NCOA7, NCOR2, NDC80, NDE1, NDRG1, NEB, NECTIN1, NEDD4L, NEFH, NEFL, NEFM, NEGR1, NEIL3, NEK2, NELL1, NELL2, NES, NET1, NETO1, NEXN, NFASC, NFATC2, NFKBIB, NFKBIZ, NGEF, NGFR, NHERF1, NIBAN1, NID1, NIPA1, NKD1, NME4, NMU, NNAT, NNMT, NOG, NOTCH3, NOTUM, NOVA1, NPC2, NPNT, NPPC, NPR3, NPTX1, NPTX2, NPTXR, NPW, NPY, NPY1R, NR1H3, NR2F1, NR2F2, NR3C1, NR4A2, NRBP2, NRCAM, NREP, NRG1, NRK, NRN1, NRP1, NRP2, NRXN2, NRXN3, NT5DC2, NT5M, NTF3, NTM, NTRK2, NTRK3, NUAK1, NUF2, NUPR1, NUSAP1, OAF, OAS3, OASL, OAT, OBSCN, ODC1, OGN, OLFM1, OLFML1, OLFML2A, OLFML2B, OLFML3, ORAI2, OSBPL3, OSGIN2, OXTR, P2RY1, P3H2, P4HA2, PABIR2, PACSIN1, PAG1, PAK3, PALLD, PALMD, PAM, PAMR1, PAPPA, PARM1, PARP12, PARPBP, PAX3, PAX6, PAX7, PBK, PCDH17, PCDH18, PCDH19, PCDH7, PCDH8, PCDH9, PCDHB10, PCLO, PCNA, PCOLCE, PCSK1N, PCSK2, PCSK5, PDE11A, PDE1A, PDE3A, PDE7B, PDGFA, PDGFB, PDGFC, PDGFD, PDGFRB, PDGFRL, PDIA5, PDK1, PDLIM1, PDLIM3, PDLIM4, PDLIM5, PDPN, PDZRN3, PEG10, PENK, PFKFB4, PFKP, PGAM1, PGBD5, PGF, PGK1, PGM2L1, PGPEP1, PHACTR3, PHEX, PHF19, PHLDA1, PHLDA2, PHLDA3, PHLDB2, PHYHIPL, PI15, PIF1, PIK3C2B, PIMREG, PITPNM3, PITX3, PKD2L2, PKDCC, PKIA, PKIG, PKP1, PLAAT3, PLAC9, PLAT, PLAU, PLAUR, PLCB1, PLCB4, PLCD4, PLD5, PLEKHA4, PLEKHA6, PLEKHH2, PLK1, PLK2, PLOD1, PLOD2, PLP1, PLS3, PLSCR1, PLSCR4, PLTP, PLXDC1, PLXNA2, PLXNA4, PLXNC1, PMAIP1, PMEPA1, PMP22, POC1A, POC1B, PODNL1, POLQ, POMC, POPDC3, POSTN, POU2F2, POU4F1, PPARA, PPL, PPM1H, PPP1R14B, PPP1R18, PRAG1, PRC1, PRDM16, PRDM6, PRDM8, PRDX6, PREB, PRELP, PRICKLE1, PRIM1, PRIMA1, PRKCB, PRKG1, PRL, PRLR, PRNP, PROX1, PRPH, PRPS2, PRR11, PRR16, PRR32, PRRX1, PRSS12, PRSS23, PRSS35, PRUNE2, PSAT1, PSD3, PSEN2, PSRC1, PTCH1, PTGDS, PTGER2, PTGER4, PTGFR, PTGIS, PTGS2, PTHLH, PTN, PTP4A3, PTPRE, PTPRF, PTPRR, PTPRT, PTTG1, PXDN, PXN, PYGM, PYROXD2, RAB15, RAB31, RAB3IP, RABGGTB, RACGAP1, RAD21, RAD51, RAD51AP1, RADX, RAI14, RANBP1, RANGAP1, RAP1B, RAP1GAP2, RAPSN, RARRES1, RARRES2, RASD1, RASGRP2, RASL11B, RASSF2, RASSF4, RASSF5, RASSF8, RBBP8, RBFOX1, RBM20, RBM24, RBM41, RBP1, RBP4, RBPMS, RCAN2, RCN3, RDH10, REEP1, REEP4, RELN, RELT, RERG, RETSAT, RFC3, RFC5, RFK, RFLNA, RFLNB, RFTN2, RGCC, RGR, RGS16, RGS2, RGS3, RGS4, RGS5, RHBDF1, RHOB, RHOJ, RHOU, RIGI, RIMS3, RIPOR2, RND3, RNF138, RNF152, RNF213, RNF217, RORB, RPS27L, RPS3, RPS6KA2, RRAGD, RRAS, RRBP1, RRM1, RRM2, RRP12, RTKN2, RTTN, RUBCNL, RUMY3, RUNX1, RUNX2, RUNX3, RXRG, RYR1, RYR2, S100A10, S100A11, S100A16, S100A4, S100A6, S1PR3, SACK1D, SAMD5, SAMD9, SAMD9L, SAMHD1, SAPCD2, SASH1, SAT1, SAV1, SAXO6, SBK1, SC5D, SCAPER, SCARA3, SCARA5, SCD, SCG2, SCN3B, SCN7A, SCN9A, SCUBE1, SCX, SDC1, SDC2, SDC4, SDF2L1, SDK2, SEL1L3, SELENBP1, SELENOW, SEMA3A, SEMA3C, SEMA3D, SEMA3E, SEMA3G, SEMA4F, SEMA5A, SEMA5B, SEMA6A, SEMA6B, SEMA6C, SEMA6D, SEPTIN11, SEPTIN4, SEPTIN6, SERPINE1, SERPINE2, SERPINF1, SERPING1, SERPINI1, SERTAD2, SERTAD4, SESN3, SESTD1, SFRP1, SFRP2, SFRP4, SFRP5, SGCA, SGCD, SGK1, SGO1, SGO2, SH2B3, SH3BGRL3, SH3BP4, SHANK2, SHCBP1, SHD, SHFL, SHISA2, SHISA6, SHROOM2, SINHCAF, SIPA1L1, SIPA1L2, SIRT2, SIX2, SKA1, SKA2, SKA3, SKP2, SLBP, SLC12A7, SLC16A14, SLC16A3, SLC16A9, SLC1A4, SLC1A5, SLC20A1, SLC24A2, SLC24A4, SLC25A34, SLC26A4, SLC2A1, SLC2A3, SLC30A1, SLC32A1, SLC38A1, SLC39A14, SLC3A2, SLC40A1, SLC47A1, SLC7A11, SLC7A2, SLC7A5, SLC8A3, SLCO5A1, SLFN5, SLIT2, SLIT3, SLITRK4, SLITRK5, SLITRK6, SLX4IP, SMC2, SMC4, SMIM10, SMIM3, SMOC1, SMOC2, SMPX, SMYD1, SNAI1, SNAI2, SNCA, SNCAIP, SNED1, SNRPG, SNTB1, SNTB2, SOCS1, SOCS3, SORBS2, SORCS1, SORCS3, SORL1, SOSTDC1, SOX11, SOX13, SOX18, SOX8, SOX9, SP110, SPAG6, SPARC, SPARCL1, SPC24, SPC25, SPDL1, SPG21, SPOCK1, SPOCK2, SPOCK3, SPON1, SPON2, SPRY4, SPTLC3, SRGAP1, SRL, SRP19, SRPK3, SRPX, SRPX2, SSC5D, SSH3, ST3GAL5, ST6GAL2, ST6GALNAC5, STAT1, STAU2, STC1, STC2, STEAP2, STIM2, STK17B, STK39, STMN1, STMN2, STOX2, STUM, STXBP1, SULF1, SULF2, SUSD4, SV2A, SYCP2, SYNE2, SYNGR2, SYNJ2, SYNM, SYNPO, SYNPO2, SYNPO2L, SYT1, SYT11, SYT7, SYTL2, TAC1, TACC3, TAFA5, TAGLN2, TAGLN3, TBC1D8B, TBX2, TBX3, TBX4, TCEA3, TCF19, TDO2, TENM1, TENM3, TENT5A, TES, TFAP2A, TFDP1, TFPI, TFPI2, TGFBI, TGFBR3, THBD, THBS1, THBS2, THBS4, THRB, THSD7A, THSD8, THTPA, THY1, TIAM1, TIGD1, TIMELESS, TIMP1, TIMP2, TIMP3, TINCR, TIPE1, TK1, TKTL1, TLE2, TLL2, TM4SF1, TM7SF2, TM7SF3, TMCC2, TMEFF2, TMEM119, TMEM132B, TMEM132C, TMEM158, TMEM163, TMEM176A, TMEM176B, TMEM178B, TMEM200A, TMEM204, TMEM233, TMEM38A, TMEM47, TMEM59L, TMPO, TMSB10, TMSB15A, TMSB4X, TMT1A, TMTC1, TMTC2, TMX4, TNC, TNFAIP2, TNFAIP6, TNFRSF10B, TNFRSF19, TNFRSF21, TNFSF10, TNFSF13B, TNFSF15, TNMD, TNNC1, TNNC2, TNNI1, TNNI2, TNNT1, TNNT2, TNNT3, TNS2, TNS3, TOP2A, TOX, TP53I3, TP53INP2, TP63, TP73, TPBG, TPD52L1, TPM1, TPM2, TPM4, TPPP3, TPX2, TRABD2A, TRHDE, TRIB1, TRIB3, TRIL, TRIM45, TRIM47, TRIM55, TRIP13, TRMT9B, TRMU, TRO, TROAP, TRPA1, TSC22D1, TSHZ2, TSPAN12, TSPAN13, TSPAN18, TSPAN33, TSPAN5, TSPAN7, TSPAN8, TSPAN9, TTC9, TTK, TTLL7, TTN, TUBA1A, TUBA4A, TUBB, TUBB2A, TUBB2B, TUBB4B, TUBB6, TWIST1, TXNIP, TYMS, TYROBP, UBALD2, UBASH3B, UBE2C, UBE2E3, UBE2L6, UBE2S, UBE2T, UCHL1, UCP2, UGT3A2, UHRF1, UNC45B, UNC5B, UNC5C, UNC5D, UNG, UPP1, USH1C, USP1, USP13, USP18, USP54, UXS1, VASH2, VASN, VCAM1, VCAN, VEGFA, VGF, VGLL2, VGLL3, VIM, VIT, VMO1, VMP1, VRK1, VSTM2A, VWA8, VWDE, WARS1, WASF1, WDHD1, WDR76, WEE1, WIF1, WNT5A, WSCD1, WWTR1, XAF1, XBP1, XIRP2, XKR4, XPNPEP2, YBX1, YBX3, YEATS4, ZBTB18, ZBTB20, ZC3H12A, ZC3HAV1, ZDHHC12, ZDHHC14, ZDHHC2, ZFHX4, ZFP36, ZIM2, ZMAT3, ZNF106, ZNF185, ZNF281, ZNF33B, ZNF367, ZNF385D, ZNF395, ZNF436, ZNF441, ZNF467, ZNF471, ZNF480, ZNF536, ZNF543, ZNF556, ZNF703, ZNF704, ZNF711, ZNF804A, ZNF93, ZNFX1, ZSWIM6, ZWINT, ZYX

Column: 41467_2023_38886_MOESM5_ESM.xlsx-Meta-program_gene_weights-Gene
Caption: S or G2/M phases scored high for this meta-program (Fig. 4a-right panel, Supplementary Table **3**)  Supplementary Data 3
Genes (1855): A2M, ABAT, ABCA1, ABCC3, ABCC8, ABCC9, ABHD12, ABHD3, ABHD4, ABI3BP, ABITRAM, ABLIM2, ABLIM3, ACADL, ACAN, ACE, ACTA1, ACTA2, ACTB, ACTC1, ACTN2, ACVR1C, ADAM12, ADAM28, ADAMTS1, ADAMTS14, ADAMTS16, ADAMTS17, ADAMTS19, ADAMTS2, ADAMTS5, ADAMTS7, ADAMTS9, ADAMTSL4, ADARB1, ADAT1, ADCY1, ADCYAP1, ADD3, ADGRA1, ADGRB1, ADGRB2, ADHFE1, ADM, ADRA2A, AFAP1L1, AFF3, AGL, AGPAT3, AGRN, AGT, AHNAK, AIF1L, AJAP1, AK1, AK4, AKAP1, AKAP12, AKAP6, AKR1B15, AKR1C2, ALAD, ALCAM, ALDH1A3, ALDH5A1, ALG13, ALG5, AMACR, AMOT, AMOTL1, AMOTL2, ANGPT2, ANK1, ANK2, ANK3, ANKDD1A, ANKRD18A, ANKRD29, ANKRD33B, ANKRD34B, ANKRD65, ANKRD9, ANKS1A, ANLN, ANP32B, ANP32E, ANXA2, AP4E1, APLN, APOBEC2, APOC1, APOD, APOE, APOL6, AQP3, ARC, ARHGAP11A, ARHGAP18, ARHGAP25, ARHGAP33, ARHGEF40, ARID5B, ARL4C, ARNT2, ARPP21, ARRDC3, ASB2, ASB5, ASF1B, ASIC2, ASIC4, ASNS, ASPA, ASPHD2, ASPM, ASS1, ATAD2, ATF3, ATF5, ATOSB, ATP1A2, ATP1B1, ATP1B2, ATP1B3, ATP2A1, ATP2B1, ATP2B4, ATP6V1A, ATP6V1B2, AURKA, AURKB, AXL, B2M, B3GALT2, B3GAT1, B4GALNT3, BAALC, BACH2, BAG3, BAMBI, BARD1, BASP1, BATF3, BAZ1A, BCAM, BCAR3, BCAS1, BCAT1, BCHE, BCKDK, BCL6, BEST3, BEX1, BGN, BHLHE22, BHLHE40, BICD2, BIN1, BIRC5, BLCAP, BLM, BMP7, BNC2, BNIP3, BORA, BRCA2, BRI3BP, BRINP1, BRIP1, BST1, BTG2, BTN3A2, BUB1, BUB1B, BUB3, C10orf90, C11orf87, C11orf96, C12orf60, C12orf75, C14orf132, C17orf100, C17orf67, C1GALT1, C1QA, C1QB, C1QL1, C1QTNF6, C1R, C1orf105, C21orf58, C2orf92, C4orf54, C5AR1, C7orf25, C8orf58, CA11, CA12, CA3, CA9, CACNA1A, CACNA1E, CACNA1S, CACNA2D1, CACNG1, CADM1, CADM2, CADPS, CALCR, CALD1, CALR, CAMK1D, CAMK2B, CAND2, CAP2, CAPG, CAPN6, CARNS1, CASP8AP2, CASP9, CASQ1, CASQ2, CASS4, CAV1, CAV2, CAV3, CAVIN4, CBX5, CCDC141, CCDC40, CCER2, CCKBR, CCN1, CCN2, CCNA1, CCNA2, CCNB1, CCNB2, CCND1, CCND2, CCNF, CCNG1, CCNG2, CCNK, CCSER2, CD109, CD24, CD44, CD74, CD9, CDC14B, CDC20, CDC25A, CDC25B, CDC25C, CDC42BPA, CDC42EP1, CDC42EP3, CDC45, CDC6, CDC7, CDCA2, CDCA3, CDCA4, CDCA5, CDCA7, CDCA8, CDH13, CDH2, CDH23, CDH4, CDH6, CDHR1, CDK1, CDK6, CDK7, CDKN1A, CDKN1B, CDKN1C, CDKN2C, CDKN2D, CDKN3, CDT1, CEBPD, CEBPG, CELF4, CELSR1, CENPA, CENPE, CENPF, CENPK, CENPL, CENPM, CENPO, CENPU, CEP104, CEP152, CEP350, CEP55, CEP63, CEP72, CEP85L, CERCAM, CERS1, CFAP210, CFH, CFL2, CHAC1, CHADL, CHD7, CHGA, CHL1, CHODL, CHRNA1, CHRNA3, CHRNB1, CHRND, CHST15, CHST2, CHST8, CHST9, CILP2, CIP2A, CIT, CITED4, CKAP2, CKAP2L, CKAP5, CKB, CKM, CKMT2, CKS1B, CKS2, CLDN5, CLEC14A, CLEC2D, CLMB, CLSPN, CLSTN2, CLU, CMYA5, CNIH2, CNKSR3, CNN2, CNN3, CNNM2, CNR1, CNTN3, CNTRL, COBL, COBLL1, COL11A1, COL11A2, COL12A1, COL14A1, COL15A1, COL1A1, COL1A2, COL20A1, COL21A1, COL22A1, COL25A1, COL2A1, COL3A1, COL4A1, COL4A2, COL5A1, COL5A2, COL5A3, COL6A1, COL6A2, COL6A6, COL8A1, COL9A1, COL9A3, CORO1A, CORO2A, COX5A, COX6A2, COXFA4L2, CP, CPA5, CPE, CPEB2, CPLX2, CPS1, CRABP1, CRACR2B, CREB5, CRIP1, CRIP2, CRISPLD2, CRMP1, CRYAB, CRYBB2, CSF1, CSMD1, CSPG4, CSRP3, CST3, CTNND2, CTSL, CTXND1, CXADR, CXCL14, CXCR4, CXXC4, CYB5D2, CYB5R1, CYB5R2, CYCS, CYFIP2, CYP1B1, CYP26A1, CYP26B1, CYP27C1, CYP4F3, CYTL1, DAAM1, DAAM2, DACT1, DBF4, DBNDD1, DBT, DCBLD1, DCC, DCLK1, DCN, DCP2, DCX, DDAH1, DDR2, DDX60, DEK, DENND3, DEPDC1, DEPDC1B, DEPTOR, DES, DFFB, DGKD, DHCR24, DHCR7, DHFR, DHPS, DHRS11, DHRS3, DHRS7, DIAPH3, DIO2, DISC1, DKK2, DKK3, DLC1, DLGAP2, DLGAP5, DLK1, DLK2, DLL1, DMD, DMPK, DMRT2, DNAJA4, DNAJB1, DNAJB7, DNAJC14, DNAJC22, DNASE2, DNER, DNMT1, DOK7, DONSON, DPF1, DPP6, DPY19L2, DPYD, DPYSL3, DPYSL5, DRC11, DRC8, DRD1, DRGX, DSCAM, DSG2, DSN1, DSP, DTL, DTNA, DTX4, DTYMK, DUSP1, DUSP26, DUSP4, DUSP6, DUSP8, DUT, DYNC2I2, DYNLT2, DYRK1B, E2F1, E2F2, E2F7, E2F8, EBF1, EBF3, EBF4, ECHDC2, ECT2, EDN3, EDNRA, EEF1A1, EEF1A2, EEF1AKMT3, EFHD2, EFNA5, EFNB2, EGFL7, EGFR, EGLN1, EGLN3, EGR1, EGR2, EIF4EBP1, EIF4EBP2, ELAVL2, ELAVL3, ELAVL4, ELK3, ELN, EMC10, EMP1, ENC1, ENDOD1, ENO1, ENO2, ENO3, ENPEP, ENPP1, ENPP5, ENPP6, EPAS1, EPB41L3, EPDR1, EPHA3, EPHA4, EPHB1, EPM2A, EPOR, EPS8, ERBB3, ERCC6L, ERVW-1, ESAM, ESCO2, ESPL1, ESRRG, ESYT3, ETFDH, ETV5, EXO1, EXOC6, F2R, FABP5, FABP7, FADS1, FAM107A, FAM107B, FAM110A, FAM111B, FAM114A1, FAM131C, FAM162A, FAM184A, FAM222A, FAM227A, FAM78B, FAM89A, FANCA, FANCD2, FANCI, FAR2, FATE1, FBLN2, FBN2, FBXO10, FBXO11, FBXO32, FBXO5, FCER1G, FCRLA, FCRLB, FDFT1, FEN1, FER, FGF12, FGF7, FGFBP2, FGFR2, FH, FHAD1, FHL1, FHL2, FIGN, FILIP1, FITM1, FLNB, FLNC, FLRT3, FLT1, FLVCR2, FMO1, FMO3, FMOD, FN1, FNDC10, FNDC3B, FNDC5, FOS, FOSB, FOXC1, FOXC2, FOXF1, FOXP1, FOXP2, FPGT, FRAT2, FREM2, FRMD3, FRMD6, FRY, FRZB, FSCN1, FSIP2, FST, FSTL1, FUT3, FYN, FZD7, G2E3, G3BP2, GABRB3, GABRE, GABRQ, GAD1, GADD45A, GADD45B, GADD45G, GADL1, GALR1, GAMT, GAREM2, GAS1, GAS2L3, GATA4, GATM, GBP1, GBP2, GCLM, GDAP1, GDF11, GDF15, GDNF, GFOD1, GGH, GHR, GIMAP4, GINS1, GINS2, GJA5, GJD4, GK5, GLB1L3, GLCCI1, GMNN, GNAS, GNG11, GNG2, GNG4, GNPAT, GOLIM4, GOT1, GP6, GPC1, GPC3, GPC4, GPC6, GPM6B, GPR155, GPR37, GPR37L1, GPR83, GPRC5B, GPT2, GPX3, GRAMD2B, GRB10, GREM1, GRHL2, GRIA4, GRM3, GRM6, GSN, GTSE1, GUCY1A1, GVQW3, GXYLT2, GYG1, GYG2, GYPC, GYS1, H1-0, H1-10, H1-2, H1-4, H2AC18, H2AC20, H2AC6, H2AX, H2AZ1, H2AZ2, H2BC21, H4C14, H4C3, HAPLN1, HAS3, HBA2, HBEGF, HDGF, HEG1, HELLS, HELZ2, HERC3, HES1, HES6, HEY1, HEYL, HHAT, HHIP, HIF3A, HIGD1B, HIP1, HIPK3, HJURP, HJV, HK1, HLA-A, HLA-B, HLA-C, HLA-DPB1, HLA-DRA, HLA-DRB1, HLA-E, HLCS, HMCN1, HMCN2, HMGB1, HMGB2, HMGN2, HMGN5, HMMR, HNRNPAB, HNRNPF, HOMER1, HOMER2, HOOK1, HOXC10, HPCAL1, HRC, HRH1, HS3ST3A1, HS3ST3B1, HSD17B11, HSP90AA1, HSP90B1, HSPA12A, HSPA1A, HSPA1B, HSPA5, HSPA6, HSPA8, HSPB1, HSPB3, HSPB7, HSPB8, HSPH1, HTRA3, HYAL1, IBTK, ICMT, ID1, ID2, ID3, ID4, IDH2, IDI1, IER2, IER5, IFI16, IFI27, IFI6, IFIT3, IFITM10, IFITM3, IFT140, IGFBP2, IGFBP3, IGFBP4, IGFBP5, IGFBP7, IGSF21, IL17B, IL17RA, IL21R, IL32, IL33, INA, ING1, INHBA, INPP1, INPPL1, INSIG1, INSM1, INTS6L, IPCEF1, IQCJ-SCHIP1, IQGAP1, IQGAP3, IRAK3, IRF1, IRS1, IRX3, ISL1, ISLR, ISYNA1, ITGA1, ITGA6, ITGA7, ITGAV, ITGB2, ITGB6, ITIH5, ITIH6, ITM2A, ITM2C, ITPK1, ITPR1, JADE1, JAG1, JAKMIP3, JAM3, JPH1, JUN, JUNB, JUP, KANK1, KANK2, KANK4, KAT6B, KAZALD1, KAZN, KCNB1, KCNC4, KCND3, KCNE3, KCNF1, KCNH2, KCNIP1, KCNIP4, KCNJ3, KCNJ5, KCNK6, KCNMA1, KCNMB4, KCNN3, KCNS3, KCTD12, KDELR3, KDR, KHDRBS3, KIAA0586, KIAA1549L, KIAA1614, KIF11, KIF14, KIF18A, KIF18B, KIF19, KIF1A, KIF20A, KIF20B, KIF22, KIF23, KIF26B, KIF2C, KIF4A, KIF5B, KIFC1, KIT, KITLG, KLF12, KLF14, KLF2, KLF4, KLF6, KLF9, KLHL23, KLHL40, KLHL42, KMT5A, KNL1, KNSTRN, KNTC1, KPNA2, KRAS, KRT17, KRT80, L1CAM, L1TD1, L3MBTL4, LAMA1, LAMA2, LAMA4, LAMA5, LAMB1, LAMP5, LAPTM5, LATS2, LBR, LBX1, LCA5, LDB3, LDHA, LDHB, LEFTY1, LGALS1, LGALS3, LGALS3BP, LGI2, LGR4, LHFPL2, LHX2, LIMA1, LIMCH1, LIN7A, LIPA, LIPG, LIPT2, LITAF, LMF1, LMNA, LMNB2, LMO2, LMO7, LMOD3, LOXL1, LOXL2, LPAR3, LPAR4, LPL, LRATD1, LRATD2, LRP10, LRP4, LRRC20, LRRC3B, LRRCC1, LRRN1, LRRN3, LRRTM3, LRTM3, LSAMP, LSMEM1, LTBP1, LTBP2, LUM, MAB21L1, MACF1, MAD2L1, MAF, MAFB, MAML2, MAN2A1, MANF, MAP1A, MAP1B, MAP2, MAP3K11, MAP9, MAPK6, MAPT, MARCHF1, MARCHF3, MARK1, MATN2, MB, MB21D2, MBNL2, MBNL3, MBP, MBTPS2, MCAM, MCHR1, MCL1, MCM10, MCM2, MCM3, MCM4, MCM5, MCM6, MCM7, MCM8, MDFIC, MDGA1, MDK, MED21, MEDAG, MEF2C, MEGF10, MELK, MEX3C, MFAP4, MFHAS1, MFSD2A, MGP, MGST1, MICAL1, MICAL2, MID1, MINDY2, MIP, MIS18BP1, MKI67, MKNK1, MLIP, MLLT3, MLYCD, MMAA, MME, MMP17, MORN3, MPC1, MPP1, MRAS, MRC2, MRLN, MROH8, MSC, MSMO1, MSRA, MSRB1, MSRB3, MST1, MSTN, MSX1, MT2A, MTARC1, MTCL1, MTCL2, MTERF1, MTERF2, MTHFD1L, MTHFD2, MTSS1, MTSS2, MTUS1, MTUS2, MXD3, MXRA5, MYBL2, MYBPH, MYBPHL, MYCN, MYF5, MYF6, MYH3, MYH7B, MYH8, MYL1, MYL11, MYL4, MYL6B, MYL9, MYLK, MYLK2, MYLK4, MYMK, MYMX, MYO15A, MYO16, MYO5B, MYO5C, MYOD1, MYOG, MYOM1, MYOM3, MYOT, MYOZ1, MYOZ2, MYPN, MYRF, MZT1, N4BP2L1, NAB2, NANOS1, NBEA, NBPF1, NCALD, NCAPD2, NCAPG, NCAPH, NCOA3, NCOR2, NDC80, NDE1, NEB, NEBL, NECAB1, NECTIN3, NEDD4L, NEFL, NEK2, NEK6, NELL1, NELL2, NES, NEU4, NEURL1, NEXN, NFASC, NFATC2, NFIA, NFIC, NFIL3, NFIX, NGFR, NHLH1, NHS, NHSL1, NID1, NIPA1, NKAIN3, NKD1, NLGN1, NLGN4X, NLRP1, NMU, NNAT, NNMT, NOS1, NOTCH3, NPNT, NPR3, NPY, NR0B1, NR2C2AP, NR2F2, NR3C1, NRAP, NRDE2, NREP, NRG1, NRK, NRM, NRN1, NRTN, NRXN3, NSD2, NT5DC2, NTM, NTNG2, NTRK3, NUCKS1, NUDT11, NUDT4B, NUF2, NUSAP1, NXPE3, NXPH4, OBSCN, OBSL1, ODC1, ODF2, OLFML2A, OLFML2B, OLIG1, OLIG2, ONECUT2, OPCML, OPN3, OR8A1, ORAI2, OSBPL10, OSBPL1A, OTP, OTUD1, P3H2, P4HA1, PABPC5, PAG1, PAK3, PALLD, PALM2AKAP2, PALM3, PALMD, PAM, PAMR1, PANX1, PAOX, PARD6B, PARM1, PARP9, PAX5, PAX6, PAX7, PBK, PCARE, PCDH11X, PCDH17, PCDH7, PCDH8, PCDH9, PCDHB11, PCDHB16, PCDHB5, PCK2, PCLO, PCNA, PCNT, PCOLCE, PCP4, PCSK2, PCSK5, PCYOX1, PDE1A, PDE1C, PDE3A, PDE4DIP, PDE5A, PDGFA, PDGFC, PDGFRB, PDIA2, PDK1, PDK4, PDLIM1, PDLIM3, PDLIM4, PDLIM5, PDLIM7, PDZD2, PDZRN3, PEAK3, PEG10, PFKFB3, PFKFB4, PFKP, PFN1, PGA3, PGAM1, PGBD5, PGCKA1, PGF, PGM2L1, PGRMC1, PHF19, PHF21B, PHGDH, PHLDA1, PHLDB3, PIEZO2, PIF1, PIMREG, PIPOX, PKDCC, PKN3, PLAAT1, PLAGL2, PLAT, PLCB1, PLCD1, PLD1, PLD5, PLEKHA3, PLEKHA6, PLEKHD1, PLEKHG4B, PLIN5, PLK1, PLK2, PLN, PLPP7, PLS3, PLXDC1, PLXNA1, PLXNA2, PLXNA4, PLXNC1, PMAIP1, PMEPA1, PODXL, POGLUT3, POLA2, POLD4, POLQ, POLR1B, POLR2C, POLR2D, POPDC1, PORCN, POU2F2, POU3F3, POU4F1, PPARA, PPARGC1A, PPFIA4, PPM1D, PPM1E, PPP1R14A, PPP1R9A, PRAG1, PRC1, PRDM8, PRKAR2B, PRKCE, PRKCQ, PRL, PRLR, PRNP, PROX1, PRR11, PRR32, PRRX1, PRSS23, PRX, PSAT1, PSD3, PSEN2, PSME1, PSRC1, PTGDS, PTGER4, PTGIS, PTMS, PTN, PTPN11, PTPRF, PTPRQ, PTPRZ1, PTTG1, PURB, PWWP3B, PYGM, RAB11FIP4, RAB31, RAB3B, RAB3IP, RACGAP1, RAD21, RAD51, RAD51AP1, RALGPS2, RAPGEF4, RARRES2, RASAL2, RASD1, RASL11B, RASSF4, RASSF5, RBFOX1, RBL1, RBM24, RBP1, RCAN1, RCAN2, RCBTB1, REC8, REEP1, REEP4, RELN, RETREG1, RFC2, RFC3, RFLNA, RFWD3, RGMA, RGMB, RGR, RGS12, RGS14, RGS16, RGS17, RGS2, RGS4, RGS5, RHEBL1, RHNO1, RHOB, RHOF, RHOU, RIGI, RIPOR2, RIPOR3, RMI2, RND3, RNF168, RNF180, RNF186, RNF227, ROBO1, ROR1, RORA, RPTOR, RRAD, RRAGD, RRM1, RRM2, RRP12, RSAD2, RTN1, RUMY1, RUMY2, RUMY3, RUMY4, RUNX1, RUSC1, RYR1, RYR2, RYR3, S100A11, S100A16, S100A4, S100A6, S100B, S1PR3, SACK1D, SAE1, SAMD1, SAMD4A, SAMD5, SAPCD2, SASH1, SAT1, SCARA3, SCARA5, SCD, SCD5, SCN3A, SCN3B, SCX, SDC2, SDC3, SDC4, SEL1L3, SELENOW, SEMA3A, SEMA3C, SEMA3D, SEMA5A, SEMA6A, SEMA6D, SEPTIN4, SERAC1, SERPINE2, SERPINF1, SERPINI1, SESN2, SESTD1, SETD3, SEZ6, SFMBT2, SFRP1, SFRP5, SGCD, SGK1, SGMS2, SGO1, SGO2, SH2D3A, SH2D5, SH3BGRL, SH3BP4, SH3RF3, SHC3, SHCBP1, SHD, SHISA2, SHISA6, SHMT2, SHROOM2, SIAE, SIPA1L1, SIRT2, SIX3, SKA1, SKA3, SLBP, SLC12A2, SLC12A7, SLC13A1, SLC15A2, SLC15A3, SLC16A14, SLC18A1, SLC1A4, SLC22A3, SLC24A2, SLC24A4, SLC25A1, SLC25A34, SLC25A4, SLC25A5, SLC25A53, SLC27A6, SLC29A2, SLC2A4, SLC2A5, SLC35F1, SLC43A1, SLC4A7, SLC6A1, SLC6A3, SLC6A9, SLC7A1, SLC7A11, SLC7A2, SLC7A3, SLC7A7, SLC9A7, SLCO3A1, SLITRK4, SLITRK5, SMAD9, SMC2, SMC4, SMOC1, SMPX, SMTN, SMTNL2, SMYD1, SMYD3, SNAI1, SNAI2, SNAP91, SNED1, SNN, SNTB1, SNX10, SOBP, SOCS3, SOD3, SORL1, SORT1, SOSTDC1, SOX13, SOX6, SOX8, SOX9, SPARC, SPARCL1, SPC24, SPC25, SPEF2, SPG21, SPINT2, SPMIP1, SPOCK2, SPON1, SPON2, SPRED1, SPRY1, SPRY4, SPSB4, SPTSSB, SRGAP1, SRGAP3, SRL, SRPK3, SRRM4, SRXN1, SSC5D, SSPN, SSTR1, ST6GAL2, ST6GALNAC5, ST8SIA1, ST8SIA2, ST8SIA5, STAG3, STARD13, STARD4, STAT1, STC1, STC2, STIL, STIM2, STK32C, STMN1, STMN3, STOM, STRIP2, STX11, SUGP1, SULF1, SUSD2, SUSD4, SV2A, SVIL, SYCP2, SYN2, SYNE1, SYNE2, SYNM, SYNPO, SYNPO2, SYNPO2L, SYP, SYT1, SYT11, SYT2, SYT7, SYT8, SYTL2, TACC2, TACC3, TACR3, TAF1C, TAGLN2, TAOK3, TBC1D4, TBX2, TBX3, TCAF1, TCEA3, TCF19, TEAD4, TENM1, TENM2, TENM4, TEX15, TEX30, TFAP2A, TFAP2B, TFCP2L1, TFF3, TFPI, TGFB1I1, TGFB2, TGFBI, TGFBR3, TGM2, TGM3, TH, THBD, THBS1, THBS4, THEM6, THEMIS2, THNSL2, THSD7A, THSD8, THY1, TIGD1, TIMELESS, TIMP2, TIMP3, TIPARP, TK1, TKTL1, TLCD4, TLE1, TLE2, TLX3, TM4SF1, TM7SF2, TMC4, TMCC2, TMCC3, TMEM100, TMEM108, TMEM116, TMEM132B, TMEM132C, TMEM143, TMEM176A, TMEM176B, TMEM200A, TMEM233, TMEM38A, TMEM44, TMEM47, TMEM51, TMEM59L, TMEM67, TMPO, TMPRSS11A, TMSB15A, TMSB4X, TMT1A, TMTC4, TMX4, TNC, TNFAIP3, TNFRSF12A, TNFRSF13C, TNFRSF21, TNIK, TNK2, TNNC1, TNNC2, TNNI1, TNNI2, TNNT1, TNNT2, TNNT3, TNS1, TONSL, TOP2A, TP53I11, TP53INP1, TP53INP2, TP63, TPI1, TPM1, TPM2, TPM3, TPM4, TPPP3, TPX2, TRAIP, TRAM2, TRDN, TRIB1, TRIB3, TRIL, TRIM45, TRIM47, TRIM54, TRIM55, TRIM66, TRMT5, TRMU, TROAP, TRPC6, TRPM8, TSC22D1, TSC22D4, TSEN2, TSHR, TSNARE1, TSPAN12, TSPAN18, TSPAN33, TSPAN5, TSPAN7, TTC34, TTK, TTL, TTLL7, TTN, TUBA1A, TUBA4A, TUBA4B, TUBB, TUBB4B, TUBB6, TWSG1, TXLNB, TYMS, TYROBP, UACA, UBALD2, UBC, UBE2C, UBE2L6, UBE2S, UBE2T, UBE2V2, UBOX5, UBR7, UCHL1, UCP2, UGP2, UHRF1, ULBP1, UNC45B, UNC5B, UNC5D, UNC80, UNG, USP1, USP13, USP35, UTRN, VASH2, VAX2, VCAN, VCL, VEGFA, VGLL2, VGLL3, VIM, VLDLR, VPS13A, VSIR, WARS1, WASF1, WDFY2, WDR31, WDR76, WEE1, WLS, WNT10A, WNT10B, WNT2B, WWC2, WWC3, XAF1, XAGE1A, XAGE1B, XBP1, XYLB, YBX1, YBX3, YWHAQ, ZBTB18, ZBTB20, ZBTB33, ZBTB44, ZC3HAV1, ZCCHC24, ZFP36, ZFP36L1, ZFP69B, ZIC4, ZIM2, ZMAT3, ZNF106, ZNF132, ZNF229, ZNF274, ZNF287, ZNF331, ZNF41, ZNF470, ZNF536, ZNF595, ZNF652, ZNF704, ZNF724, ZNF732, ZNF784, ZSCAN16, ZSCAN5A, ZWINT, ZYX
